Paper: PMC4019849
Gene lists read by software from the paper's tables and supplementary files (Rummagene). Names were converted to human gene symbols, whatever the organism studied; row order is not kept.

Column: fendo-05-00051.nxml--Gene
Caption: its receptor FGFR1, PROK2 and its receptor PROKR2, CHD7, NELF, HS6ST1, WDR11, SEMA3A (Table **5**)  Associated clinical features in male patients with fetal-onset isolated central hypogonadism due to defects in the migration of the GnRH neuronKAL1FGF8/ FGFR1PROK2/ PROKR2CHD7NELFHS6ST1WDR11SEMA3A
Genes (6): ANOS1, CHD7, HS6ST1, NSMF, SEMA3A, WDR11
